Source: Rummagene, which extracts columns of genes from supplementary tables. Genes are given as human symbols even where the study used another organism, and not in the table's order.

Genes (1072): UVRAG, CA10, PCOLCE, MOSPD1, KITLG, CSF2RB, GPR83, BMP1, CDH10, ADH6, SUGP2, COL1A1, F8, CD99, PM20D2, RASSF8, PDGFRA, OLFML1, TMEM119, FLNA, ACTN4, GPRASP1, CARHSP1, SPOCK2, LACTB2, SLC46A3, BICC1, CNTN1, SGK3, RAB12, AEBP1, NUB1, NR2F2, EZR, ABHD12, SPC24, JAG1, DCTPP1, OSMR, KCTD12, PKP2, MOB4, KIAA0513, ALG8, SFRP1, TMEM98, CENPW, ACP5, ECM2, COL11A1, RNF6, SLC9A7, THBS2, HEY2, CDC50A, ENPP5, COL4A5, OLR1, EIF4EBP1, CHPT1, C1QTNF1, AOX1, RALGPS1, BUB1B, BGN, PLA2G4B, PRXL2A, DPF3, UNC80, GGH, AIFM1, ABLIM1, GTPBP8, VGLL3, CXCL5, RASA3, NDUFAF6, IL2RG, IKZF2, DOCK8, HMCN1, SSR4, PCLO, WDR72, EPDR1, ASPN, CFAP263, SASH1, APOA1, CNKSR3, PPEF1, COXFA4L2, TRPM4, NUF2, NDUFAF4, APLP1, STIM1, TMEM245, BMPR1B, MAP7, CFAP36, RAB8B, RNASE6, PPA2, P2RX5, EPB41L3, CSF1, IDH3A, PTHLH, CDH2, NID1, CLDN1, ROR2, TYROBP, ASF1B, CSRP1, ANKRD1, SESN3, EGR4, DPT, FST, GAS6, IBSP, ISLR, CLN6, COL18A1, ANKRD49, H1-4, CX3CL1, EDNRB, MTHFD1, TGFB3, CXCL8, CHCHD10, MICAL2, PIM1, FBLIM1, RACGAP1, PDGFRB, RDH11, PLA2G4A, CDON, CAPN1, DCN, FILIP1, VDAC1, CMTR2, PIM2, MTIF2, MTMR7, CNN1, INTS6L, ZNF583, CDKN1C, CXCL11, LAPTM5, RPS19, SNX10, LAMA4, SPSB1, CRISPLD2, CTSA, RPLP2, RIC3, CENPF, FBLN2, SUOX, CMTM3, CHIC1, SNAPC5, IGF2R, NEXN, CYP2U1, EPHB6, INHA, PKDCC, MMP2, GHR, EEF1D, IL7R, SLC35G1, CACNA1H, LOXL1, WDR47, SEMA3C, PPAT, ERICH3, AXL, TAX1BP3, RASIP1, ACTG2, CHST7, CTSS, TSPYL4, ACVRL1, PDLIM3, MDK, S1PR2, PREPL, FBXL2, TLL2, PLTP, MAFB, AADAT, CLGN, KDELR3, PLXDC1, OLFML2A, MPEG1, SLC1A5, MFSD8, ASAP1, PLEKHO1, FCGR1A, MTERF3, OTULINL, NALF1, B3GNT9, H2BC21, AQP1, C1R, PDGFD, LCP1, CA5B, MXRA5, RGL2, NPR3, PAAF1, BCAT1, PIM3, EPB41L1, RNPC3, COQ6, UCHL1, CENPA, CEBPD, RPS20, CAVIN2, COL4A6, TTC21B, BMI1, CD302, CDH1, HSPA1A, PTPRD, ARL4C, IPPK, FBXO10, AURKB, UQCRC2, ZYX, TIE1, DNAJC27, GNB4, CATSPERB, PGA5, FHL2, LINGO2, LOXL2, NDRG4, CXCR4, TPP1, MAP3K8, MAOB, RPS3, CEMIP, GPC3, FAM171B, KIF20A, CITED1, CLSTN2, OSGIN2, SLC35F5, UCP2, RGS6, TNS3, MICU2, KLF9, RAB6B, TSC22D1, SLC7A7, GRID1, ASB14, RPL30, DNAJC30, PRKCB, ISYNA1, PDGFRL, ATP8A1, ADGRG6, DOCK10, CXCL9, GDF11, CCL3, GNG11, CTSB, CCDC66, CR2, STX11, CREBL2, TPM4, COL5A1, PITRM1, LIPG, VNN2, GPX8, GRIA3, NFKBIA, LIMA1, COL1A2, RASGEF1B, SENP5, TSPAN13, RASGRP3, GSTM2, LRRC3B, NCKAP1L, RALYL, FBN1, IDUA, DSP, CYBB, L2HGDH, LRP1, BUD23, FBLN1, RPL8, PLPP3, NEU3, ISOC1, APH1B, ZC2HC1C, TXNL4B, EPHA7, CCL2, GFM1, VCAM1, ANLN, PTGR2, CYP19A1, PUS7L, C1QTNF5, INSL3, OXT, MGARP, TM4SF18, PEG3, LRRC17, SUSD4, IKZF3, MYADM, CCL16, ELAPOR1, NUDT10, SMOC2, FOLR2, CCNE1, UBASH3B, ATP6AP1, PRKX, CTSK, ICAM1, OLFML3, CPQ, LIN7A, COL15A1, SV2A, FOXL2, TMEM204, DLAT, MANSC1, SELENBP1, H4C4, RASSF2, COL5A2, CNN2, FAP, MATN2, FBXW7, EHD2, MLKL, ST8SIA2, DNAI4, DSEL, PREX1, GPX3, RRAGD, CFTR, NEDD4L, CA8, TSHZ2, BAMBI, ALDH1A2, SULT1B1, MAN2B1, RARRES1, GYPC, PID1, DNM1L, TFB2M, ACADL, LDB2, MMP14, WTIP, ALG11, UXT, FHOD3, NLGN1, CCDC91, ENPP6, NTAN1, RBP1, VGLL4, PIP4P2, IL1A, ABCA6, FCER1G, MFAP4, CACNA2D3, KANK2, RARRES2, AMY2B, ABI3BP, TENM4, SPINT1, SERPINF1, ETS1, TRPC4, RAB3IP, TNFSF18, MIMS1, ABHD2, PLAUR, MMRN2, SPRY2, DBT, DBN1, HESX1, CPZ, COL8A2, SLC16A7, NTS, COL3A1, PLXNC1, INSYN2A, COL12A1, ESAM, UNC13B, TNFRSF1A, IL18BP, PLXDC2, ESYT1, VCPKMT, ENTPD1, STX3, TMEM37, IL10, ZUP1, ATP6V0E2, DKK3, ENPP2, SYNPR, SERPINE1, ABCA9, ENPEP, DNAJC6, CADM1, PRRG3, GPIHBP1, ZFP36L2, TNKS, SH3BGR, ACTN1, PGM5, OMD, ANO4, ETFDH, BMP6, TRIOBP, SLC25A27, EFNA5, ANGPTL2, MGP, FRMD4B, APOD, LY96, MEST, CEP44, PTPRF, KIFBP, CDH13, VNN1, VWF, ASCC1, ZMYM1, CPE, ACBD5, SLC25A13, PTPRE, WFDC1, PLEK, TNFAIP6, BCL6B, CTSF, CKS2, ELN, ZDHHC15, PDIA5, TNC, RPS9, EPHX1, FGF12, PALMD, EREG, ZNF12, PHYHIPL, P4HTM, UMPS, TRAPPC6B, XCL1, PKD2L1, ERMP1, DPYSL3, DNM1, TFPI2, CFD, TNFRSF1B, ADCY3, BHLHE40, HOXD8, TNF, CSF1R, LMNB1, SANBR, DNAJC24, SIDT2, NFIA, ECSCR, COTL1, LOX, FGF7, RBKS, MDGA2, NAP1L5, MSN, LUC7L3, LIMS1, FBP1, GPR63, SIRT3, PAMR1, FAM162A, WNK3, SH3PXD2A, TCN2, XIRP1, H3C15, KCTD21, PCCA, TGFA, CLHC1, KCNS3, LSMEM1, CLCN3, POLG2, RHOJ, NR4A3, AGL, ADM, CD68, HACD4, DLL4, CDKL4, RPS6KA6, FABP5, HTRA1, COL6A2, GTF2E1, ALAS1, CD14, CCNJ, EHD3, H2AC14, CLDN5, SNAI2, RTKN2, ATF7IP2, CLIC2, SCOC, RNF150, TMPO, GAB3, TNFAIP3, TTC19, RUNX1T1, SFRP2, ADAMTS2, SPAG5, ADAMTS4, ID2, POLR1E, ADGRG2, SMAD1, LRCH2, THBS1, FASTKD2, PIGH, BCL2A1, SLC35G2, LRRC49, CYTIP, AIF1, GMPS, CMKLR1, GPNMB, FKBP10, MXRA8, RASGRP1, CAVIN1, PRKAA1, CPM, GLS2, KCNJ2, CLEC12B, LTBP1, OSBPL9, RDH12, LPCAT2, RHOQ, NKG7, FOSB, PDE12, TAGLN, GNAO1, MFAP5, GDA, FREM1, H2BC5, MALL, RDH10, TPM2, FMOD, C1QTNF6, SEZ6L, SHC4, CCR1, SERF1A, CLEC3B, DZIP1, WDR19, CPXM1, GRIA1, STOM, THBS3, TRIM28, CYP1B1, FHL3, AKAP12, PLCXD3, GSTO2, CCL8, PRLR, GPT2, BMP4, RNF122, TMEM143, PTPRR, ZCCHC4, NIPA1, DHRS7, CD36, AIF1L, NCAM1, CPNE8, ARFGEF3, SLC39A14, NR1H4, CA13, ADAMTS5, RND1, CTSV, LYN, HSPG2, SLAIN1, SLC25A4, RPSA, RPS28, PLAU, TNN, GALT, IGF2, DCLRE1A, GSTM1, NLRP3, TKTL1, SHQ1, VEGFA, NDUFS1, SEMA5A, ITGA8, NEDD1, PMF1, CTSH, SLAMF7, MED12L, UNC5C, CLEC12A, COX7B, NABP1, FABP3, RGS7, MYLK, MAGED2, COL6A1, RPS16, RPL7A, CALB2, COL4A1, TTLL12, KIF11, ATP6V1B2, CAPG, NOP53, LBR, A2M, BPIFC, DPYSL2, MRAP, WNT2B, HEPH, HSD11B1, IL1RN, FLT4, LMNA, ACAA2, COL8A1, SPATS2L, C1S, EEPD1, MRC2, EML5, RAMP3, CAPSL, SLC43A2, GNB5, GLIPR1, EXOSC9, CSKMT, RPS7, TBX3, SDC1, H1-2, LY9, SLC9B2, PRKAA2, CSNK2A2, ZPR1, PMM2, PLAGL1, SCN1A, CTSC, HDAC1, LRRC34, CNOT4, BCHE, ARHGEF25, MARS2, SERPINE2, C1QC, ADAMTS12, DDAH2, SERPINB2, AGTR1, LRRC2, SYN3, ANXA3, CCL4, ACOX2, CD86, LMO4, MMP23B, OSR2, ABHD12B, H3C11, PDE3B, DNAJA4, IFITM3, PRKD1, CREB3L1, PFKFB3, PHGDH, ITGBL1, PNMA1, ATP5MC3, TMEM120B, GINS2, LHFPL6, H2AC12, UQCRB, P3H4, LYRM7, ZMAT1, CHST2, ATP1B3, TFEC, MSLN, TTC36, CYB5R3, GPM6A, MBOAT1, THY1, FXYD6, FLNB, MRPS31, JAKMIP2, SLC39A1, MID1, CXCL2, LARP1, CXCL3, GRIN2A, POPDC1, AGPAT4, PTN, CD44, CCBE1, FKBP11, RPL39, H3C4, IGFBP6, TIMD4, SETDB2, PRELP, GMFG, NRP2, RPL13, GSTA2, RPS5, MRS2, TM6SF1, ADIRF, PAG1, CCN2, ZP2, GLDN, NFIX, REN, EVI2A, CD53, RGS16, JUP, C1QB, PNISR, CTSL, HTATIP2, RASEF, BACE2, CAPRIN2, S100A13, MILR1, RTN4IP1, NKAIN3, TCAIM, S100A10, GCSH, ZPBP2, TERF2IP, DNAH7, CC2D2A, SCCPDH, ZDHHC13, LRP4, MYO5C, PLAT, CLEC1B, C1QA, BACH1, GGT7, PMP22, HSD17B14, KGD4, SUPT3H, RP2, KLHL2, IL1B, LGR4, DKK2, TMEM40, TDRKH, NAALADL2, SYNRG, GJB5, RASAL1, CADPS2, ST8SIA5, FGG, FXYD1, TLR6, ACSL4, HS6ST2, COL14A1, CLIC1, PFN2, VSIG4, CD74, PGRMC1, CBR4, LGALS9, DAB2, CDC42SE2, IFI16, NDP, HSPA4L, QPCT, SCAP, COL6A3, CXCL10, RGN, TOP2A, SLC16A12, MAP1LC3C, CYBRD1, NR4A2, NAGA, CCL5, FSCN1, UQCC1, MKI67, PDE8B, MSR1, AKAP5, TRMT10C, PEAK1, H3C3, OPA1, MT1E, COL21A1, FAR2, NCR3LG1, CRABP2, CYCS, COQ7, FBN2, CD40, EMILIN1, TGM2, ERP27, INA, GLB1L, GM2A, TRIM52, IL6, CCDC102B, DES, RAMP2, CD163, ZNF536, PMEPA1, FN1, ISLR2, UTRN, TTYH2, DICER1, GPC4, UGGT2, KLHL13, CERCAM, GOT1, DNAL1, PTGS2, B3GALNT1, ETNPPL, PPARGC1B, PYGM, CDH12, ST3GAL5, CD34, FGFR1, NYNRIN, BBOX1, EVI2B, ST6GALNAC2, AHR, CFI, MAP1A, ACKR3, ARHGDIB, BEST1, MGAT5, S100A4, C5AR2, MYL9, SNRNP40, SERPINA5, EDNRA, OGN, H3C8, MRPL44, MEIS2, C2, LRIG3, PEPD, PTPN3, SCG2, CYB5A, PTGFR, H2AC6, AIG1, CAVIN3, YPEL3, MFAP2, ITGAM, SLC9B1, COX7A2, CST3, ARV1, RCAN3, GPR183, CAPN11, ITM2C, ATP1A1, RPL31, PNKD, EVA1C, STAB1, POSTN, VEGFC, SCN9A, DDIT4, LMCD1, NDUFAF1, NAAA, TCAF2, SERPING1, RNF14, TMEM192, DUSP6, GLDC, F13A1, TMPRSS11E, MTX3, WNT11, CCSER1, SPON1, IFI27, NREP, SULF2, TOMM5, TMEM88, EFEMP2, NFKBID, TP53INP1, NPNT, PDSS1, TMEM117, BEX2, EFEMP1, STMN1, MC3R, ZFC3H1, GSN, CCNE2, SPI1, ERC2, NDNF, COL4A2, ABLIM3, MYL6B, FBXO32, NR2F1, IGF1, FMNL2
Column: mmc5.xlsx-Sheet1-Unnamed_11
Caption: Supplementary material

Genes (236): HEY2, COL6A1, VEGFA, VDAC1, COL4A1, NUF2, SPRY2, PRKAA1, ELN, PLAUR, FOSB, PEPD, HSPG2, ICAM1, COL1A2, FBLN2, VCAN, COL6A2, NEDD4L, COL14A1, AXL, SSR4, CFTR, ACTA2, PAG1, SERPINA5, FN1, TGFB3, AURKB, STOM, NDUFA5, ASAP1, RUNX1T1, PTPRF, BCAT1, PLA2G4A, COTL1, DBN1, LDB2, KCTD12, IGF2, PTN, LY96, HSPA1B, RPS20, CCR1, MSN, RPS9, SPI1, GMPS, APLP1, AIFM1, IKZF3, SLC1A5, ASF1B, EEF1D, KIF11, RPL30, TGM2, CSF2RB, LMO4, BHLHE40, NDUFS1, GFM1, TTLL12, CD74, BMPR1B, RPS16, LARP1, RPS19, MMP14, CTSA, JUP, RPL31, PLAT, NR2F1, PTPRG, CCL2, PLEK, LUC7L3, GNB4, TNF, RPSA, BUB1B, FLNB, H3C10, COL4A2, RARRES2, PIM1, NFKBIA, H1-4, VWF, PTGS2, CCL8, COL5A2, MATN2, RAB6B, SDC1, ACTN4, CAPN1, EFEMP2, FGFR1, UCHL1, BGN, GSN, SCG2, TNFRSF1B, ACTN1, RPS28, TSC22D1, GNAO1, TNFRSF1A, FBXW7, CDH1, AKAP5, RPLP2, CYB5R3, UQCRC2, H3C15, LYN, FLNA, C1R, PDGFRB, RPL8, SPAG5, CCL5, BACH1, CSF1R, MDK, SUGP2, IGFBP6, FBN1, LGALS9, RPL13, TPM4, ZYX, RPS7, PYGM, CCL3, CD40, STIM1, LRP4, CLEC3B, LMNB1, RAB3IP, FBXL2, TMPO, TPM2, SERPINB2, CCNE2, CDH2, ITGAM, IL7R, MDH1, CENPA, LASP1, CYP19A1, SERPINE1, S100A4, CD44, VCAM1, DOCK8, CSNK2A2, SIRT3, FBLN1, A2M, CYCS, COL8A1, FHL2, HDAC1, VSIG4, DAB2, TOP2A, PPM1B, CD36, UVRAG, AGL, CENPF, BMP4, CPE, H4C5, PLAU, CYBB, GNB5, C1S, AHR, BCL2A1, APOA1, FHL3, MMP2, RPS5, BMI1, FST, CCNE1, TERF2IP, CLIC1, LCP1, GNG11, MTHFD1, FGF7, ATP1A1, TLR6, CXCL10, PGRMC1, PRKCB, C1QA, CTSB, SH3PXD2A, RNF14, LRP1, STMN1, ESYT1, C1QC, NR4A2, TNFAIP3, COL1A1, TINAGL1, CEBPD, PFN2, MEST, ACAA2, LIMS1, NRP2, DSP, BMPR2, PRKAA2, MOB4, IL6, ETS1, TRIM28, FSCN1, ACVRL1, TAGLN, EZR, THBS1, RPS3
Column: mmc9.xlsx-Sheet1-List_of_interacting_proteins_in_PPI_network
Caption: Supplementary material

Genes (341): HSD11B1, BCL6B, MFAP4, TINAGL1, AKAP12, ACVRL1, CSF2RB, DBN1, FILIP1, COL6A1, PRELP, RUNX1T1, VCAN, MAP1A, PLAGL1, LBR, APLP1, PKP2, HSPA1B, ABHD14A, RPS7, FXYD1, EZR, BMP6, CAVIN2, TIE1, IL1RN, RASGRP3, IGF1, TERF2IP, GDA, CCL8, NAP1L5, CSNK2A2, FGFR1, TNS3, RPL30, F8, RPSA, CFTR, H1-2, C1R, CYBRD1, MRPL44, A2M, PEG3, AURKB, LAPTM5, TFB2M, CENPE, LMNA, RPS20, TOP2A, TNF, TBX3, EFEMP2, FKBP10, GNB4, FGF12, VSIG4, LARP1, CCL3, COL8A2, FLNB, MARS2, THBS2, H1-4, RAB3IP, SLIT2, PLEKHO1, SLC1A5, FSCN1, NR2F2, CD14, TRAPPC6B, TGM2, FBLN1, SAMSN1, CD53, PMF1, BUB1B, GLDC, RGS7, ABCA6, CDH12, PIM1, ASF1B, DSP, NR5A2, KANK2, RASGRP1, IL1B, SCOC, AQP1, CMTM3, SGK3, BCAT1, CST3, PRKAA1, VGLL4, CAPN1, DBT, CNN2, CCL2, ZYX, CPQ, PTGIS, PAAF1, FBLN2, C1QB, KLHL13, TSC22D1, PTPRE, TNFAIP3, FCHSD1, F13A1, TRPC4, BAMBI, CCNE1, IKZF2, LCP1, RPS16, RGS6, CLCN3, CPNE1, TRIM28, SPC24, PTPRR, CSRP1, IL2RG, TPM4, VCAM1, SLC25A4, RGS16, CDON, ETS1, IL10, SERPINE2, LYN, BMI1, NR4A2, RAB8B, CDH1, COL14A1, STOM, CCN2, COL1A2, CDH10, FAP, COL1A1, S100A10, STAT4, SDC1, COL6A3, SPEF2, NCAM1, SLC7A7, LGALS9, LMO4, BACH1, FBN2, CFAP263, CCL16, UBASH3B, ACSL4, COL11A1, RPS28, MID1, SPI1, MMP2, PLAU, LRP1, SSR4, RPS6KA6, FHL3, SPRY2, CYBB, PTPRF, PDE3B, TMPO, JAG1, DES, APOD, ICAM1, DAB2, PLTP, CENPF, SERPING1, IGF2, ITGAM, RNF6, RNF14, MAFB, HSPG2, RASIP1, TPM2, CENPA, DDAH2, RPLP2, CSF1R, CYP19A1, PRKCB, TTLL12, HDAC1, COL4A1, CTSA, DNM1L, CD40, MAP3K8, RPL13, FLNA, PRKX, FST, LAMA4, GAS6, OPA1, GSN, CLIC2, DCN, RPL7A, GNB5, ATP6V1B2, PHGDH, CD68, WFDC1, VDAC1, UQCRB, PIP4P2, CDH11, NFIX, LDB2, PPARGC1B, CXCR4, BMPR2, CARHSP1, RACGAP1, OSR2, FBLIM1, RPS9, CD36, FASTKD2, SNAI2, C2, SV2A, PLEK, FN1, UMPS, TAX1BP3, KIF20A, PLAUR, LTBP1, RPS19, C1QC, MGAT5, ACTN1, SERPINF1, PRKG1, ACTN4, CTSC, COL3A1, RPS5, PTGS2, PLAT, S100A4, CCNE2, PTHLH, IGF2R, C1S, LIMA1, H4C5, CDH2, BMPR1B, PRKAA2, OGT, IL7R, SH3BGR, PRKD1, ELN, KCNJ2, H3C15, PEPD, NR2F1, H3C10, GINS2, NHS, CYB5A, CDKN1C, DCLK1, NFIA, TNFRSF1B, C1QA, CAVIN3, PID1, CSF1, COL5A1, MSR1, NEDD1, DNM1, AXL, CD44, CORO2B, TNC, NR4A3, PTPRG, RPS3, MAGED2, CEBPD, RPL31, FHL2, ALAS1, B3GNT9, NID1, NR1H4, ACAA2, SMAD1, AIFM1, VEGFA, ATP1A1, TGFBI, MFAP2, FBN1, DPYSL3, MSN, GAB3, SELENBP1, THBS1, CCL4, ACTA2, PDGFRA, AGL, CYB5R3, KCTD12, INA, CTSK, TXNL4B, LOX, IBSP, HEY2, DTL, CCL5, FGG
Column: mmc9.xlsx-Sheet1-Unnamed_2
Caption: Supplementary material

Genes (426): IL7R, CDON, ATP6V1B2, SERPINB2, PLAGL1, FBLN2, CSF1, KIF11, COL8A2, GNB4, CFAP263, FST, CCR1, GNB5, CYBB, CTSB, BMP6, DAB2, MAP1A, CSF2RB, OGT, FBLN1, SPI1, PDE3B, PTPRE, BCL6B, PTN, KANK2, PRKG1, RASGRP1, COL4A2, TPM2, RAB8B, CPNE1, TGFBI, IGF1, NEDD4L, TLR6, COL4A1, NEDD1, FN1, TGM2, GNG11, PEG3, PLTP, DBT, COL6A3, CD14, CCL4, CTSA, CSRP1, UVRAG, IL10, MSN, FGF12, GFM1, PTGIS, ICAM1, KCNJ2, CENPF, HEY2, CYB5A, SV2A, LYN, CARHSP1, RGS7, FBXW7, C1QC, LMNA, LY96, PLA2G4A, CCL2, KCTD12, NRP2, C2, FGF7, NHS, RAB6B, LAPTM5, MFAP4, TTLL12, RGS16, STMN1, AXL, MSR1, SIRT3, FOSB, NFKBIA, BMPR1B, UCHL1, ELN, RPS3, CTSK, APLP1, CCL5, COL11A1, RAB3IP, HDAC1, TAX1BP3, SLC7A7, SERPING1, TIE1, PAG1, COL6A1, ALAS1, CLEC3B, CPQ, RPL8, VCAM1, CDH12, ASF1B, UBASH3B, PLAT, FGG, CLCN3, ACTN4, LGALS9, KLHL13, ACSL4, AGL, DDAH2, CD74, MID1, VSIG4, PLAUR, TNF, IKZF3, RPS6KA6, NDUFA5, RPL30, CD44, LMNB1, SDC1, LOX, SNAI2, COL6A2, RPS20, PID1, PLEKHO1, VCAN, MDH1, UMPS, CST3, SPRY2, DNM1, BCL2A1, CCL3, TNC, BUB1B, CDH2, SERPINA5, ETS1, COL5A1, SCOC, TXNL4B, MDK, CCL16, RPLP2, COL14A1, FAP, IL2RG, GINS2, COTL1, SPC24, HSPA1A, F8, JUP, UQCRC2, IGF2, GNAO1, LDB2, LBR, GLDC, TNFRSF1A, IGFBP6, BACH1, SERPINE2, VWF, AQP1, DCN, CDH10, LMO4, RASGRP3, MARS2, DSP, VDAC1, SPAG5, PRKAA2, PMF1, TNS3, LCP1, PRELP, LTBP1, CD40, BCAT1, GAS6, EEF1D, NID1, CCL8, SPEF2, PFN2, FBXL2, RACGAP1, ESYT1, RGS6, LASP1, PYGM, CAPN1, THBS2, DBN1, PRKD1, PTGS2, S100A4, AURKB, FBN1, NR4A3, ABCA6, TRPC4, MAP3K8, MGAT5, LIMS1, ITGAM, BMP4, IKZF2, CCN2, CSNK2A2, PIM1, SAMSN1, CEBPD, CENPA, PHGDH, VEGFA, NAP1L5, SERPINE1, BHLHE40, PLEK, CPE, DPYSL3, CAVIN3, CMTM3, RPS7, WFDC1, F13A1, C1QB, NCAM1, ACVRL1, BMPR2, FSCN1, MMP14, PIP4P2, LIMA1, TBX3, MAFB, SLIT2, ACAA2, IGF2R, S100A10, NFIA, BAMBI, CNN2, PTPRR, HSPG2, CDKN1C, COL8A1, H3C15, SSR4, CLIC1, MOB4, B3GNT9, THBS1, FXYD1, C1R, RPL7A, FHL2, CORO2B, MRPL44, CYCS, SCG2, RASIP1, MFAP2, ASAP1, FBLIM1, MATN2, H1-4, C1QA, FLNA, KIF20A, ACTN1, AIFM1, RARRES2, H3C10, C1S, FHL3, PDGFRA, OSR2, PDGFRB, STIM1, VGLL4, INA, ATP1A1, LUC7L3, DTL, GAB3, FGFR1, IBSP, PRKCB, DCLK1, RPSA, CENPE, AKAP5, SH3PXD2A, GSN, NR4A2, SELENBP1, SUGP2, SMAD1, TNFRSF1B, SERPINF1, CYP19A1, RNF14, PEPD, BMI1, ZYX, H4C4, CDH1, RPS9, APOA1, CTSC, BGN, CXCL10, CDH11, STAT4, TOP2A, CAVIN2, SH3BGR, NR5A2, RNF6, NFIX, TFB2M, TNFAIP3, A2M, FCHSD1, CYB5R3, TGFB3, CD53, CSF1R, PGRMC1, NR1H4, NDUFS1, PLAU, NUF2, PPM1B, NR2F1, CXCR4, FILIP1, PTHLH, COL1A1, RPS19, EFEMP2, AHR, TINAGL1, RUNX1T1, LRP4, GDA, RPS16, TMPO, SGK3, DES, PRKX, FASTKD2, RPL13, AKAP12, ABHD14A, CCNE1, STOM, PAAF1, SLC1A5, PPARGC1B, COL1A2, LARP1, LAMA4, MEST, FBN2, IL6, FKBP10, IL1RN, TPM4, CCNE2, SLC25A4, OPA1, FLNB, APOD, CYBRD1, RPS5, PTPRF, COL5A2, CLIC2, RPS28, TRIM28, JAG1, NR2F2, RPL31, CD68, GMPS, DOCK8, CD36, LRP1, PRKAA1, MMP2, TRAPPC6B, PKP2, ACTA2, UQCRB, DNM1L, MAGED2, HSD11B1, H1-2, MTHFD1, IL1B, CFTR, TERF2IP, COL3A1, TAGLN, TSC22D1, EZR, PTPRG
Column: mmc8.xlsx-Sheet1-Unnamed_1
Caption: Supplementary material

Paper: PMC5997839
